Source: Rummagene, which extracts columns of genes from supplementary tables. Genes are given as human symbols even where the study used another organism, and not in the table's order.

Genes (32): CALU, CORO2B, CTNNBIP1, CXCL8, EDNRA, EFR3B, ETV1, ETV4, FHOD3, JAG1, JUNB, LAMA5, MAML3, NEBL, NTN1, PGM2L1, PLS3, PTPN14, RAB8B, RBPJ, RELL1, SLC2A3, SLC49A4, SLFN5, SNAI2, SNIP1, TAPT1, TGFB2, TMEFF1, VEGFC, ZFYVE9, ZNF451
Column: 13059_2022_2800_MOESM4_ESM.docx-0-EMT_and_TGFB_signalling_genes
Caption: that several JUNB-regulated genes are involved in both TGFB signaling and EMT (Additional file **4**)  Additional file 4: Table S3. High-confidence JUNB regulated genes involved in EMT and TGFB signalling

Genes (34): BANF1, BLMH, CAB39L, CCNE1, CITED1, CITED2, CXCL8, DCUN1D3, ELOA, ERCC2, EXO1, FGF5, FZD3, GAS2L1, GCH1, GPNMB, GSTM2, H3-3A, JUNB, MAP3K20, PLCB1, PRDM5, RBPJ, RPS15A, RPTOR, SIRT7, SLX4, TGFB2, THOC5, TIMELESS, VEGFC, YEATS4, ZFP36L2, ZMYM4
Column: 13059_2022_2800_MOESM3_ESM.docx-0-Cell_cycle_genes
Caption: Among the genes whose expression varied upon JUNB removal, 111 were upregulated and 1**3**  Additional file 3: Table S2. High-confidence JUNB regulated genes involved in cell cycle regulation and E2F pathway

Genes (1522): A1CF, ABAT, ABCA4, ABCB8, ABCC1, ABCC12, ABCC4, ABHD12, ABHD2, ABHD5, ABI3, ABL1, ABL2, ABLIM3, ABR, ABTB2, ACAN, ACKR3, ACKR5, ACMSD, ACP7, ACSBG1, ACTL7B, ACTL8, ACTN4, ADAM12, ADAM19, ADAMTS12, ADAMTS14, ADAMTS15, ADAMTS8, ADAP1, ADGRA2, ADGRG1, ADHFE1, ADNP2, ADORA2B, ADORA3, ADRA1B, ADRB2, AGAP1, AGO2, AGPAT4, AGTPBP1, AHCY, AHNAK, AHNAK2, AJAP1, AKAP12, ALCAM, ALDH1B1, ALDH8A1, ALG10B, ALKBH4, ALOX5AP, ALOXE3, ALPK2, AMHR2, AMN1, AMOTL2, AMZ1, ANK1, ANKRD1, ANKRD2, ANKRD33B, ANKRD40, ANO2, ANO6, ANXA11, ANXA2, APCS, APH1B, APMAP, APOBEC3B, APOC1, APOO, AQP11, AQP3, AREG, ARF6, ARFGAP3, ARFGEF2, ARHGAP10, ARHGAP12, ARHGAP18, ARHGAP23, ARHGAP31, ARHGEF16, ARHGEF18, ARHGEF2, ARHGEF28, ARID3B, ARID5A, ARID5B, ARK2N, ARL14, ARL4C, ARRDC2, ARSI, ARSJ, ASAP1, ASAP2, ASB5, ASCC1, ASIC2, ASL, ASPHD2, ATAD1, ATF1, ATF3, ATF7IP2, ATG7, ATOX1, ATP1A2, ATP1B1, ATP2B2, ATP2B4, ATP5MGL, ATP6V0A4, ATP6V1E2, ATP6V1G1, ATP8B3, ATP9A, ATXN7L1, AXIN1, AXIN2, AXL, AZIN1, B3GALNT2, B4GALNT2, B4GALNT3, B4GALT5, BAIAP2, BAIAP2L1, BANF2, BASP1, BCAR1, BCAR3, BCAS4, BCL10, BCL11A, BDH1, BEAN1, BEST3, BFSP1, BHLHA15, BICDL1, BIN1, BMAL1, BMAL2, BMF, BMP7, BNC1, BNIP3L, BOC, BPIFB4, BRINP2, BTBD16, BTBD19, BTD, BTG3, C10orf95, C11orf86, C11orf91, C17orf67, C19orf33, C1orf116, C21orf91, C2CD4A, C2CD4B, CA3, CA6, CABLES1, CACNA1I, CACNG2, CACNG4, CACTIN, CADM4, CALM2, CALML3, CAMK1D, CAMK2N1, CAMKK2, CAPN2, CAPNS1, CARD16, CARD19, CARHSP1, CARS1, CASP8, CAV1, CAVIN1, CAVIN2, CBLN1, CBX4, CBX7, CCBE1, CCDC12, CCDC170, CCDC177, CCDC18, CCDC198, CCDC3, CCDC40, CCDC85C, CCDC88B, CCDC9, CCK, CCL26, CCN1, CCN4, CCN5, CCN6, CCNY, CD151, CD34, CD9, CDA, CDC42BPG, CDC42EP4, CDCA7, CDCP1, CDH11, CDH22, CDH4, CDH5, CDK12, CDK5R1, CDK6, CDKN3, CDV3, CDYL, CEACAM19, CEBPE, CELSR1, CES3, CGB5, CHEK2, CHLSN, CHMP1B, CHN2, CHRAC1, CHRD, CHRM2, CHRNA9, CHRNB3, CHST13, CHSY1, CITED4, CKAP2L, CLCF1, CLDN14, CLDN16, CLDN4, CLEC16A, CLEC18B, CLEC3B, CLIC4, CLIP1, CLIP2, CLU, CLXN, CMIP, CMTM3, CNIH3, CNTN1, COBL, COG7, COL13A1, COL14A1, COL15A1, COL16A1, COL18A1, COL22A1, COL26A1, COL4A2, COL5A1, COL6A2, COL6A3, COL7A1, COLGALT1, COPS5, COPS8, COQ2, COQ8B, CORO2B, COTL1, COX7A2L, CPA4, CPED1, CPLX2, CPNE7, CRABP2, CRACDL, CRCP, CREB3L3, CREB5, CRMP1, CRTC1, CRYAA, CRYBA1, CRYBB1, CRYGC, CSDC2, CSF2, CSGALNACT2, CSNK1A1, CSNK1D, CST7, CTAG1A, CTAG1B, CTAGE1, CTBP2, CTIF, CTNNA1, CTNNAL1, CTPS1, CTRL, CTSB, CTSD, CTSL, CTTN, CTTNBP2NL, CTXN1, CUBN, CUEDC1, CUL2, CUL3, CUX1, CXCL13, CXCR4, CYB561, CYP11A1, CYP11B2, CYP19A1, CYP24A1, CYTH2, CYTH3, CYTH4, DAB1, DACT1, DAGLB, DAPK2, DAW1, DCAF5, DCD, DCLK1, DCLK3, DCST1, DCT, DDX11, DDX47, DDX60L, DEFB135, DENND2B, DENND3, DERL1, DHX8, DIO2, DIS3L2, DKK3, DLK1, DLX2, DMBX1, DMKN, DNAH17, DNAH5, DNAJB12, DNAJB2, DNAJB5, DNAJB6, DNAJC13, DNAJC21, DNAJC5B, DNAL1, DNMBP, DNMT3A, DOCK2, DOP1B, DPF3, DRC3, DSG2, DST, DSTYK, DTYMK, DUSP5, DUSP7, DVL1, DYNC2I2, DYNLRB1, DYSF, ECE1, ECHDC3, ECSIT, EDN2, EEF1A1, EEF1A2, EFHC1, EGFLAM, EGFR, EIF2AK1, EIF3D, EIF4E, EIF4EBP1, ELAPOR1, ELFN2, ELK3, ELN, ELOVL6, EMC3, EML1, EML4, EMP3, EN1, ENAH, ENGASE, ENKUR, ENO1, ENPEP, ENSA, ENTREP1, EPAS1, EPHA2, EPHB2, ERBB3, ERBIN, ERCC1, ERCC2, ERCC4, ERCC6L2, ERGIC1, ERRFI1, ESYT3, ETS1, ETV4, ETV5, EVA1A, EVA1B, EVC, EVI2A, EXOC3L4, EXPH5, EXT1, EYA1, EYA2, F2RL1, F3, FAAP100, FADD, FAHD2A, FAM110A, FAM163B, FAM170B, FAM184A, FAM209B, FAM222B, FANK1, FAP, FAT2, FBXO32, FBXO9, FBXW8, FCHSD1, FCRLB, FCSK, FERMT2, FGD2, FGD4, FGF1, FGF18, FGF4, FGFRL1, FHAD1, FIBCD1, FIGNL1, FLNB, FLNC, FN1, FNDC7, FNIP1, FOLR3, FOSB, FOSL2, FOXB1, FOXD1, FOXD2, FOXI3, FOXS1, FPR3, FRMD4A, FSTL4, FTL, FTO, FURIN, FXYD2, FZD2, GABARAPL1, GABRR2, GADD45A, GADD45B, GADD45G, GAL, GALC, GALM, GALNT15, GALNT2, GALNT6, GAS7, GATA3, GATA4, GCM1, GCOM1, GDAP2, GDPD5, GEM, GFPT1, GFRA2, GIP, GIT2, GJA3, GLI2, GLIPR2, GLP2R, GMPR, GNA12, GNA15, GNAL, GNB1L, GNG12, GNG2, GNG7, GNLY, GOLGA6L2, GOLGA7B, GOT1, GPC1, GPIHBP1, GPN1, GPR156, GPR39, GPR45, GPRC5A, GPRIN1, GPX4, GRB10, GREB1, GRHL1, GRHL2, GRHL3, GRIK4, GRIP2, GRSF1, GSDME, GSE1, GSN, GSTP1, GTF2IRD1, GTF3A, GUCA1B, H4C2, HAAO, HAPSTR1, HAS2, HAS3, HBP1, HCAR2, HCN4, HDAC5, HDAC7, HELZ, HEXB, HIBCH, HIPK3, HIVEP3, HKDC1, HLCS, HMG20B, HMGCR, HMOX1, HPS4, HRH1, HROB, HSD17B3, HSD17B8, HSPB1, HSPH1, HTR1D, HTR7, HYI, ID1, IER3, IER5, IFFO2, IFNGR2, IGDCC4, IGF1R, IGFBP3, IGFBP5, IGFBP6, IGFBP7, IGSF23, IHO1, IL12A, IL1RAP, IL24, IL31RA, IL6R, IL7R, INPP5A, INPP5B, INSC, INSIG1, INSR, IPMK, IPO8, IPPK, IQCE, IQCN, IQGAP2, IQSEC1, IQSEC2, IRAG1, IRAK2, IRGC, IRS1, IRX6, ISG20, ITCH, ITGA11, ITGA2, ITGA5, ITGAM, ITGAV, ITGB1BP1, ITGB2, ITGB3, ITGB5, ITGB6, ITPKA, ITPR3, ITPRIP, JAK2, JARID2, JMJD1C, JPH3, JUN, KANK1, KAT2B, KATNIP, KAZN, KBTBD11, KBTBD7, KCMF1, KCNF1, KCNG1, KCNG4, KCNH6, KCNK3, KCNK9, KCNMA1, KCNN4, KCTD7, KDM6B, KDR, KIAA0513, KIAA0930, KIAA1217, KIAA1328, KIAA1671, KIAA1755, KICS2, KIDINS220, KIF13B, KIF14, KIF26B, KIF2A, KIF5B, KIF9, KLF17, KLF2, KLF4, KLHL25, KLHL35, KLHL38, KMT2D, KPNA7, KRT20, KRT33B, KRT8, KRT80, KRT83, KRTAP19-8, KRTAP2-3, KRTAP2-4, KRTAP21-3, KSR2, LACTB, LAMB3, LASP1, LAT, LBR, LDAF1, LDHAL6B, LDLR, LDLRAP1, LGALS3, LGALS9, LHFPL4, LHFPL7, LHX1, LIF, LIMK1, LIPC, LITAF, LMNA, LMO1, LMO2, LMX1A, LONRF2, LOXL2, LOXL4, LPIN1, LPP, LPXN, LRATD1, LRATD2, LRMDA, LRP6, LRRC17, LRRC20, LRRC37A, LRRC74A, LRRC75A, LTBP2, LTBP3, LTN1, LY6K, LY9, LYSMD2, LYZL1, LZTS2, MAD1L1, MAD2L1BP, MAFB, MAFK, MAGOHB, MALL, MANF, MAP1LC3C, MAP2K3, MAP3K14, MAP3K20, MAP3K4, MAP3K7CL, MAPK1, MAPK8IP1, MAPKAPK3, MAPRE2, MAPRE3, MARCHF3, MARCHF4, MARCO, MARVELD2, MAST2, MATCAP2, MB, MB21D2, MBP, MC2R, MCC, MCFD2, MCHR1, MDGA1, MDH1, MED15, MED20, MED30, MEF2D, MELK, MELTF, MEOX1, MEPE, METRN, METTL27, MFGE8, MFNG, MGAT5B, MGLL, MICA, MICAL2, MICALL1, MICALL2, MIF, MINAR1, MKLN1, MKS1, MLPH, MLXIPL, MMP2, MMP24, MN1, MNMIP1, MOCS3, MPV17, MRAS, MROH5, MRPL15, MRPL16, MRPL33, MRPS10, MRPS22, MRTFA, MTCL1, MTMR3, MTUS1, MTX3, MUC13, MYC, MYEOV, MYH15, MYH9, MYL12B, MYL2, MYO10, MYO1E, MYOF, MYOM2, MYPN, NAA20, NAA25, NABP1, NAGPA, NAMPT, NANOS3, NAT10, NAV2, NCALD, NCK2, NCKAP5, NCOA1, NCOA3, NCOR2, NDRG1, NDRG4, NDST1, NDUFS8, NDUFV2, NEDD9, NEK2, NEK6, NENF, NES, NEURL1, NEURL3, NF2, NFATC2, NFE2L2, NFX1, NGF, NIBAN2, NID1, NIFK, NIN, NKIRAS2, NLRP8, NMNAT3, NMT1, NNMT, NOCT, NOG, NOL10, NOP53, NOS1AP, NOX5, NPAS2, NPFFR1, NPR2, NPTX2, NR2E3, NR2F2, NR3C1, NRDC, NRG1, NRP1, NRP2, NRROS, NSA2, NSFL1C, NTF3, NTSR1, NUAK1, NUAK2, NUBP1, NUCB2, NUMBL, NUP210, OC90, OCA2, OCIAD2, ODAPH, OLFML2A, OLFML3, OLIG2, OPCML, OPRK1, OPTC, OR5B3, ORM1, ORMDL3, OSBP2, OSBPL7, OSBPL9, OXTR, P2RX4, PACRGL, PADI2, PADI3, PAK6, PALLD, PANX1, PAQR6, PARD3, PARD6B, PARVB, PBDC1, PBOV1, PBX1, PC, PCBP3, PCGF5, PCID2, PCNX2, PCOLCE2, PDE1C, PDE2A, PDE4D, PDE4DIP, PDE6A, PDGFB, PDGFRA, PDHB, PDLIM2, PDLIM4, PDP1, PDP2, PDXK, PDZD2, PEAR1, PEPD, PER1, PEX14, PEX26, PEX6, PFDN1, PFKFB3, PFN1, PGM1, PGPEP1L, PGS1, PHF21B, PHLDA1, PHLDA2, PHLDA3, PHLDB1, PHLDB2, PHYHIP, PI4K2A, PIANP, PIGV, PIK3CB, PIK3CD, PIK3R1, PIM1, PIM3, PISD, PITPNC1, PKD1L2, PKIG, PKM, PLA2G12A, PLA2G6, PLAU, PLB1, PLCB4, PLCD3, PLCXD2, PLEC, PLEK2, PLEKHA2, PLEKHA6, PLEKHG3, PLEKHG4, PLEKHG6, PLEKHM1, PLIN3, PLPP4, PLXDC1, PMEPA1, PMF1, PODXL, POFUT2, POGLUT3, POLR1G, POP4, POPDC2, POU2F2, PPARD, PPCDC, PPFIA1, PPIB, PPIF, PPL, PPP1R12B, PPP1R14C, PPP1R2, PPP2R2A, PPP2R2C, PPP2R5E, PRAG1, PRDM1, PRDM10, PRDX3, PRICKLE2, PRKAG2, PRKCA, PRKCE, PRKCI, PRLR, PRMT8, PROC, PRPF40B, PRR16, PRR23E, PRSS23, PRSS3, PRTFDC1, PRXL2A, PSAP, PSG11, PSG5, PSG7, PSG9, PSMD3, PSMG4, PTGR3, PTHLH, PTK2, PTPA, PTPN1, PTPRE, PTPRH, PTPRJ, PTPRM, PTPRN, PTTG1IP, PUS1, PUS10, PXN, PYGB, PYGL, QKI, RAB11FIP1, RAB21, RAB42, RAI14, RALGDS, RAMP1, RANGAP1, RAP1GAP, RAPGEF2, RAPGEF4, RARA, RASA3, RASD2, RASGRF1, RB1CC1, RBFOX1, RBM19, RBPJ, RCAN2, RCC1, RCN1, REST, RFFL, RFK, RGS10, RGS3, RGS6, RGS9, RHBDF2, RHBDL3, RHOB, RHOF, RHOH, RICTOR, RIMBP3C, RIN1, RMND1, RMND5A, RNF11, RNF157, RNF216, RNF24, ROBO2, ROBO4, ROR2, RP1L1, RPL22L1, RPL24, RPL29, RPL38, RPRD1B, RPTOR, RRAS, RSPH1, RTEL1, RTN4, RTP3, RUBCN, RUSC2, RYBP, S100A10, S100A2, S1PR4, SACK1A, SACK1C, SACK1F, SACS, SAMD3, SAMD4A, SATB2, SCARB1, SCGB1A1, SCHIP1, SCNN1A, SCRN1, SDC4, SDK1, SDR9C7, SEC14L1, SEC16B, SECTM1, SEL1L3, SEMA4B, SEMA4F, SEMA5B, SEMA6B, SEPTIN9, SERP2, SERPINA6, SERPINE1, SERTAD2, SEZ6, SFN, SFXN5, SGK1, SH2D5, SH3BP4, SH3GL3, SH3RF3, SH3TC1, SH3TC2, SHANK2, SHB, SHC4, SHISA5, SHISAL1, SHROOM3, SIGLEC15, SIK3, SIN3A, SIPA1L3, SIX3, SLC12A8, SLC16A11, SLC16A2, SLC18A1, SLC1A4, SLC1A5, SLC20A1, SLC22A5, SLC25A45, SLC25A51, SLC2A1, SLC2A8, SLC35D4, SLC35E2B, SLC35E4, SLC35F2, SLC35F6, SLC36A4, SLC39A14, SLC43A2, SLC44A1, SLC44A3, SLC45A1, SLC4A11, SLC4A7, SLC67A1, SLC6A6, SLC7A14, SLC8B1, SLC9A1, SLC9A4, SLC9A7, SLC9D1, SMAD3, SMAD6, SMAD7, SMG9, SMIM14, SMIM19, SMIM21, SMIM23, SMNDC1, SMOX, SMPD3, SMURF2, SNED1, SNN, SNU13, SNX10, SNX8, SNX9, SOCS1, SOCS3, SORBS1, SORCS3, SORL1, SOX13, SOX8, SP5, SPAAR, SPACA3, SPATA13, SPATC1L, SPATS2L, SPC24, SPEG, SPIN1, SPINDOC, SPINK2, SPMIP3, SPNS2, SPP2, SPRED2, SPRY1, SPRY3, SPRY4, SPSB1, SPTB, SPTBN5, SPTLC2, SREBF2, SRRM1, SRSF10, SS18L1, SSTR5, SSUH2, ST18, ST3GAL1, ST6GALNAC2, ST6GALNAC3, ST6GALNAC5, STAMBP, STARD5, STAT3, STAT5A, STC1, STEAP3, STK31, STK38L, STK40, STMN1, STMN4, STON2, STX16, STX1B, SUFU, SULT2B1, SUN1, SUSD2, SVIL, SYCE1L, SYF2, SYNDIG1, SYNE3, SYNJ2, SYNM, SYT10, SYT5, SYTL2, SYTL3, TACC2, TAF4, TAFA5, TAGLN3, TANC1, TANC2, TBC1D1, TBC1D2, TBC1D22A, TBCD, TBPL2, TBX21, TBX3, TCF20, TCP10L, TECTA, TEF, TEK, TENM2, TENT5B, TEP1, TEX12, TEX15, TEX44, TFAP2C, TFAP4, TGFA, TGFB2, TGFBI, TGFBR3, TGM2, TGM4, TGM6, THADA, THBS1, THOC6, TIAM1, TIAM2, TICAM1, TIGD6, TIMP2, TIMP3, TINAGL1, TJP1, TLK1, TLK2, TLN2, TMC5, TMC7, TMCC1, TMCC2, TMCO4, TMEM120B, TMEM130, TMEM14B, TMEM163, TMEM170B, TMEM178A, TMEM181, TMEM205, TMEM217, TMEM270, TMEM43, TMEM61, TMEM87B, TMPRSS11D, TMPRSS9, TNFRSF17, TNFRSF1A, TNFRSF8, TNFSF18, TNIK, TNIP1, TNIP3, TNK2, TNRC6A, TNRC6B, TNS1, TNS3, TNS4, TOB1, TOP1, TOX2, TP53I11, TPST1, TPT1, TRABD2B, TRAF2, TRAM2, TRAPPC10, TRAPPC3, TRAPPC9, TRIB1, TRIL, TRIM2, TRIM25, TRIM33, TRIM55, TRIM56, TRIML1, TRIO, TRIP10, TRIP13, TRIP6, TRMO, TRNP1, TRPC4AP, TRPM8, TRPV2, TSBP1, TSNARE1, TSPAN2, TSPAN5, TSPAN9, TTC1, TTC39A, TTC7A, TTC9B, TTLL1, TTLL4, TUBA1C, TUBB6, TXK, TXNRD1, TYSND1, UACA, UAP1, UBE2E1, UBE2E2, UBE2I, UBE2V1, UCK2, UCN2, UHRF1, ULK1, UNC5A, UPB1, UPP1, UQCR10, USP12, USP2, UTP25, UTRN, VAT1, VCL, VEGFA, VGF, VGLL2, VIM, VOPP1, VPS35L, VPS37B, VRK3, VSNL1, VWA2, VXN, WASF2, WDFY1, WDR1, WDR64, WEE1, WFDC3, WHAMM, WNT2B, WNT6, WNT7B, WSB1, WSCD1, WWC1, WWOX, WWTR1, XAGE2, XAGE3, XDH, XPO1, XPO6, XYLT1, YTHDC1, YWHAG, YWHAQ, YWHAZ, ZBTB12, ZBTB17, ZBTB38, ZBTB47, ZBTB5, ZBTB7B, ZCCHC14, ZCCHC2, ZDHHC14, ZFAND3, ZFHX3, ZFP69B, ZFPM2, ZFYVE28, ZG16B, ZHX2, ZMIZ1, ZMIZ2, ZMYM1, ZNF114, ZNF121, ZNF251, ZNF274, ZNF281, ZNF395, ZNF41, ZNF436, ZNF438, ZNF469, ZNF488, ZNF496, ZNF532, ZNF536, ZNF608, ZNF609, ZNF620, ZNF623, ZNF665, ZNF683, ZNF706, ZNF774, ZNRF3, ZNRF4, ZP2, ZSCAN20, ZSCAN31, ZSWIM2, ZZZ3
Column: 13059_2022_2800_MOESM5_ESM.xlsx-Table_S4-Table_S4_Genes_assigned_to_JUNB_binding_sites_Each_peak_was_assigned_to_the_nearest_TSS
Caption: 3D, which is typical of regulatory elements bound by transcription factors [44]. Among the 7**5**  Additional file 5: Table S4. Genes assigned to JunB binding sites. Each peak was assigned to the nearest TSS

Genes (1644): AAGAB, AASDHPPT, ABCA5, ABCB8, ABCC2, ABCC3, ABI3, ACLY, ACOT2, ACOT4, ACOT8, ACOT9, ACOX1, ACSM3, ACTBL2, ACVR1C, ACVR2A, ACVR2B, ADAMTS10, ADAMTS3, ADCK1, ADCK5, ADCY9, ADGRL1, ADGRL2, ADGRL3, ADGRL4, ADIPOR1, ADIPOR2, ADM, ADORA2B, ADRA1B, AFG1L, AGA, AGAP6, AGPAT5, AHNAK2, AHRR, AIMP2, AK3, AK4, AKAP12, AKIP1, AKT2, AKTIP, ALDH1L2, ALDH3B1, ALG11, ALKBH3, ALKBH8, ALOX5, ALPK2, ALPL, ALS2CL, AMZ2, ANAPC16, ANKFY1, ANKRD1, ANKRD13A, ANKRD16, ANKRD17, ANKRD26, ANKRD31, ANKRD36, ANKRD44, ANKRD46, ANKZF1, ANO1, ANO3, ANXA3, AP1S3, AP3M2, APBB3, APOBEC3C, APOL2, APOL6, APOLD1, APPBP2, APPL2, AR, AREG, ARFGEF2, ARFIP2, ARG2, ARHGAP27, ARHGAP35, ARHGDIA, ARHGEF10, ARHGEF28, ARHGEF35, ARHGEF39, ARHGEF6, ARHGEF9, ARID3B, ARID4A, ARL13B, ARL15, ARL2BP, ARL6, ARMCX1, ARMH4, ARPP19, ARRDC3, ARSJ, ASAH1, ASF1A, ASH2L, ASPM, ASPRV1, ASPSCR1, ATG12, ATG3, ATG4A, ATG5, ATL2, ATMIN, ATP10D, ATP11C, ATP23, ATP2B1, ATP2C1, ATP6V0A1, ATP6V0A4, ATP6V0D1, ATP6V1B2, ATP6V1C1, ATP6V1H, ATP7B, ATP8A1, ATP8B1, ATP8B2, ATPSCKMT, ATXN1L, AUNIP, AXL, AZIN1, B3GALNT1, B3GNT4, BABAM1, BAG2, BANF1, BANK1, BAX, BBC3, BBS5, BCAS3, BCAS4, BCKDK, BCL10, BCL2L1, BCOR, BEX3, BHLHE41, BICC1, BICDL1, BLMH, BLOC1S2, BLOC1S6, BMAL1, BOD1, BPNT2, BRCA2, BRI3, BRPF3, BRWD3, BSDC1, BTBD2, BTF3L4, BTG2, BTG3, BTRC, C14orf93, C17orf75, C1QTNF2, C1orf174, C1orf198, C1orf56, C22orf39, C2orf68, C4orf46, C5orf22, C6orf132, CA11, CA12, CAB39, CAB39L, CABYR, CACHD1, CACNA2D1, CACYBP, CALCOCO1, CALD1, CALM3, CALU, CAMSAP3, CAPN6, CAPS2, CARD6, CARNMT1, CASP4, CASTOR2, CATSPERQ, CAV2, CAVIN2, CBFA2T2, CCBE1, CCDC138, CCDC148, CCDC18, CCDC28A, CCDC30, CCDC32, CCDC50, CCL28, CCNB2, CCNC, CCNDBP1, CCNE1, CCNE2, CCNJ, CD99L2, CDA, CDC20, CDC25A, CDC25C, CDC42BPG, CDCA2, CDCA4, CDH1, CDH11, CDH4, CDIN1, CDK15, CDK20, CDKL1, CDKL5, CDKN1A, CDKN3, CDR2, CDS1, CEACAM1, CELF2, CEMP1, CENPA, CENPE, CENPF, CENPQ, CENPU, CEP104, CEP128, CEP192, CEP350, CEP44, CEP57L1, CEP85, CETN3, CFAP36, CFAP418, CFAP58, CFAP68, CFLAR, CGB7, CHD3, CHD9, CHKA, CHMP1A, CHMP2B, CHMP4B, CHMP4C, CHPT1, CHRDL1, CHST12, CHST4, CHTF8, CILK1, CIMAP3, CIP2A, CITED1, CITED2, CLASP2, CLDN1, CLEC2B, CLHC1, CLIC5, CLMP, CLP1, CLSPN, CLTCL1, CMAS, CMBL, CMIP, CMKLR2, CNDP2, CNTNAP4, COBL, COL12A1, COL17A1, COL3A1, COL5A2, COMT, COQ10A, CORIN, CORO2B, CPNE2, CPNE3, CPNE4, CPPED1, CREB3L1, CREBL2, CREG1, CRIM1, CRY1, CSAG2, CSNK1A1, CSRP3, CTBP2, CTBS, CTNNBIP1, CTNS, CTSC, CTSE, CTSO, CTTN, CUEDC2, CUTC, CXCL14, CXCL8, CXXC4, CXXC5, CYB5D1, CYBRD1, CYFIP2, CYP2R1, CYP4F11, CYRIA, CYRIB, CYTH3, CYYR1, DARS2, DAW1, DBR1, DCAF10, DCAF6, DCLK1, DCLRE1A, DCP1A, DCUN1D3, DDHD1, DDIT4, DEFB103A, DEK, DEMA1, DENND3, DEPDC1, DEPDC1B, DET1, DHRS1, DHRS13, DHRS2, DHX16, DHX8, DIAPH2, DIPK1A, DIPK2A, DIXDC1, DLG3, DLG4, DMKN, DMPK, DMTN, DNAAF10, DNAAF11, DNAAF9, DNAJA3, DNAJC10, DNAJC13, DNASE2, DNM1, DNMT1, DOK4, DOK5, DOLK, DPP3, DPPA2, DPY19L1, DPY19L3, DRAM1, DRC11, DSC2, DTD1, DUSP1, DUSP14, DUSP19, DYNC2LI1, DYNLT3, DYRK4, DZIP3, E2F7, EAF1, EBPL, ECPAS, EDC3, EDN1, EDNRA, EEF2KMT, EFNA3, EFR3B, EGLN1, EHBP1, EHBP1L1, EHD2, EHD3, EHHADH, EIF2B2, EIF2S1, EIF3B, EIF4E2, EIF4G2, EIF5A2, ELAC1, ELMO1, ELOA, ELOB, ELOF1, ELOVL7, ELP4, EMC9, EME1, EML1, EML4, EMP2, EMSY, ENPP4, ENPP5, EOGT, EPAS1, EPB41L1, EPB41L3, EPB41L4B, EPB41L5, ERCC2, ERI2, ERICH6, ERP44, ERRFI1, ERVMER34-1, ESM1, ESYT2, ETV1, ETV4, EVI2A, EXO1, EXOSC10, EXT1, EXT2, EXTL2, EXTL3, EYA1, EZH1, FAABTP, FADD, FAHD2A, FAHD2B, FAM110C, FAM111B, FAM135A, FAM168B, FAM174A, FAM216A, FAM217B, FAM219A, FAM221A, FAM32A, FAM50A, FAM81A, FAM86B2, FANCM, FAR1, FARSA, FASN, FBLN1, FBXL12, FBXO10, FBXO11, FBXO22, FBXO30, FBXO33, FBXO44, FBXO48, FBXW7, FDXACB1, FEM1C, FGD4, FGF18, FGF2, FGF21, FGF5, FGGY, FHIP1A, FHL2, FHOD1, FHOD3, FIG4, FIGNL1, FLT3LG, FLVCR2, FNBP1L, FNDC3B, FOXK1, FOXM1, FRAS1, FREM2, FRRS1, FRYL, FSTL1, FUCA2, FUOM, FUT4, FYN, FZD2, FZD3, FZD6, FZD7, G2E3, GABARAPL2, GABPA, GABPB1, GABPB2, GALNT1, GALNT11, GALNT18, GALNT3, GALR2, GAMT, GARRE1, GAS1, GAS2L1, GBP3, GCFC2, GCH1, GDAP2, GDF11, GDF15, GFPT2, GGCX, GJA1, GJB3, GLCE, GLI1, GLT8D2, GLTP, GLYATL2, GMEB1, GMNN, GNA12, GNAQ, GNB4, GNG11, GNPDA2, GOLGA1, GOLT1A, GOLT1B, GOPC, GP6, GPCPD1, GPN1, GPN2, GPNMB, GPR107, GPR135, GPR137B, GPR156, GPR27, GPR45, GPRC5A, GPSM1, GPX8, GREB1, GRID2, GRK5, GRWD1, GSR, GSTA4, GSTM2, GULP1, H1-1, H1-10, H2AC12, H2AC14, H2AC21, H2AJ, H2AX, H2BC13, H3-3A, H3C1, H3C13, H4C1, H4C11, H4C15, HACD3, HAUS6, HCN2, HCN3, HDAC8, HDHD5, HDIP1, HEATR3, HEATR5B, HECW1, HELB, HEXA, HIP1, HIPK1, HIPK3, HIVEP2, HIVEP3, HMCES, HMGB3, HMGCL, HMGCS2, HMGN5, HMMR, HMOX2, HNRNPU, HOMER1, HOMEZ, HOXA4, HOXB3, HOXB6, HOXB9, HP1BP3, HPS3, HS1BP3, HS2ST1, HSD17B8, HSDL1, HSF2BP, HSPA12A, HSPA13, HSPA5, HTR3A, HTT, HYCC1, HYOU1, ICA1, ID1, ID3, IDH3G, IDS, IFI16, IFI6, IFIT1, IFNAR1, IFRD1, IFT172, IFT20, IFT38, IFT54, IFT70A, IGF1R, IGFBPL1, IGSF3, IKBKB, IKZF4, IL10RB, IL13RA2, IL18, IL27RA, IL36B, IL6ST, ILF3, IMPACT, ING4, INHBA, INIP, INPP5K, INSYN2B, IPMK, IQCK, IQGAP1, IRF2BP1, IRF2BP2, ISCU, ISOC1, ISY1-RAB43, ITGA4, ITGA5, ITGB3, ITGB4, ITPR3, JADE1, JAG1, JAM2, JAM3, JMJD4, JMJD6, JPH1, JRK, JUNB, KAT2A, KAZALD1, KCNA1, KCNC4, KCNG1, KCNH5, KCNK6, KCNN4, KCTD20, KCTD7, KDM1A, KDM3B, KHDC1L, KIAA0319L, KIAA1191, KIAA1217, KIAA1549, KIAA1671, KIF15, KIF17, KIF20A, KIF21A, KIN, KIRREL1, KITLG, KLC1, KLF5, KLHL40, KLHL9, KLK6, KLRG1, KPNA3, KRABD2, KRCC1, KRT34, KRTCAP3, KTN1, KYAT3, LACC1, LACTB2, LAMA1, LAMA5, LAMP3, LANCL1, LARGE2, LARP4, LARS2, LASP1, LCAT, LCMT2, LCP1, LCTL, LDAF1, LDAH, LDLRAD3, LDOC1, LEMD1, LENG8, LGALSL, LIF, LIMA1, LIN28B, LITAF, LMAN1, LMAN2L, LMNB1, LNP1, LOXL1, LPAR1, LPCAT1, LRATD2, LRCH2, LRFN4, LRIG1, LRIG2, LRP12, LRP4, LRPPRC, LRRC15, LRRC20, LRRC58, LRRC69, LRRC8B, LRRN4, LSR, LTB4R, LUM, LY96, LYSMD2, LZIC, MAGEA12, MAGEA6, MAGEB17, MAL2, MALSU1, MAML3, MAN2B2, MANF, MANSC1, MAP1B, MAP2K6, MAP3K13, MAP3K20, MAP3K4, MAP4K4, MAP7, MAPK6, MAPK8IP3, MAPKAP1, MARCHF8, MARS2, MASTL, MATCAP2, MB21D2, MBD4, MBTD1, MBTPS1, MBTPS2, MC1R, MCAM, MCC, MCF2L2, MCL1, MCTS2, MDC1, ME2, MED1, MED13, MED20, MED4, MED7, MEMO1, METRN, METTL22, METTL23, METTL8, MEX3B, MFAP1, MFAP3, MFGE8, MFHAS1, MFNG, MFSD6, MGAT2, MGME1, MGRN1, MGST1, MIB1, MICAL2, MICU2, MIEF2, MIER1, MINDY2, MIPEP, MIS12, MKI67, MKNK2, MLEC, MLKL, MMACHC, MMGT1, MMP16, MMP19, MMP2, MMP3, MND1, MOB3B, MOCS3, MOXD1, MPI, MPZL3, MRC2, MREG, MRPL11, MRPL12, MRPL18, MRPL45, MRPS14, MSI1, MSRB2, MSRB3, MTA2, MTCL1, MTDH, MTMR10, MUC1, MYBBP1A, MYH10, MYL12A, MYLK, MYO1B, MYO1C, MYO5A, MYO5B, MYO6, MYO9B, MYOZ2, N4BP1, NAA30, NADSYN1, NAGPA, NAPEPLD, NARS1, NBPF1, NBPF15, NBR1, NCAPD3, NCAPG, NCOA7, NCOR1, NCSTN, NDC1, NDEL1, NDST1, NDUFA2, NDUFAF3, NDUFB3, NDUFC2-KCTD14, NEBL, NECAP2, NECTIN3, NEFL, NEK3, NES, NF2, NFATC1, NFATC2, NFATC3, NFIA, NFIB, NFIX, NFKB1, NFKBIE, NFYA, NGRN, NHLRC1, NHLRC3, NHP2, NHSL2, NIPAL3, NIPSNAP1, NLGN1, NLGN4Y, NLRP5, NME4, NMNAT1, NNMT, NOA1, NONO, NOTCH1, NR0B1, NRBF2, NSD3, NSDHL, NSL1, NSMCE1, NSMF, NSUN7, NTN1, NTN4, NUAK2, NUBP1, NUCKS1, NUDT14, NUF2, NUP54, NUP62CL, NUPR1, OAS3, OAT, OCIAD1, OCIAD2, ODAPH, OPTN, OR2W3, OR3A1, OR5H6, ORC1, ORMDL2, OSBP, OSBPL2, OSBPL7, OSGEPL1, OSTF1, OTUB2, OXLD1, PABIR2, PABPC4L, PADI3, PAFAH2, PAGE2, PALM3, PAN2, PAN3, PAPOLG, PAQR5, PARP11, PARPBP, PARVA, PATZ1, PBRM1, PBX1, PC, PCDH15, PCDH18, PCOLCE, PCOLCE2, PCSK7, PCYOX1L, PCYT2, PDCD7, PDE10A, PDGFA, PDGFC, PDGFRB, PDIA3, PDIA6, PDLIM1, PDLIM3, PDPK1, PDS5A, PEBP1, PEG3, PELI2, PER2, PEX2, PEX26, PFKFB2, PFKM, PFN1, PGCKA1, PGM1, PGM2L1, PGP, PGPEP1, PGRMC1, PHACTR2, PHF19, PIAS2, PIF1, PIGK, PIGM, PIK3CD, PIMREG, PIP4K2B, PIP4K2C, PJA2, PKD1L2, PKP2, PKP4, PLA2G12A, PLA2G4A, PLA2G7, PLAC8, PLAU, PLCB1, PLCB4, PLCD3, PLCG1, PLCXD1, PLD5, PLEKHA1, PLGLB1, PLK1, PLPP3, PLS3, PNISR, PODNL1, POFUT2, POGLUT3, POLA1, POLH, POLQ, POLR3F, POU2AF3, PPDPF, PPFIBP1, PPIE, PPM1D, PPM1H, PPP1R13L, PPP2R1B, PPP4R3B, PPP4R4, PRAG1, PRDM5, PREX2, PRICKLE2, PRKAB1, PRKD2, PRKD3, PRKG2, PRLR, PRMT2, PRMT3, PRMT9, PRNP, PROS1, PRR3, PRRC2B, PRRT1, PRTFDC1, PRXL2C, PSG4, PSG5, PSG9, PSMC4, PSMD10, PSMD11, PSMG4, PSTPIP2, PTGR3, PTHLH, PTK2B, PTP4A2, PTPMT1, PTPN1, PTPN14, PTPN2, PTPN9, PUDP, PURB, PXDN, PXMP2, PYGO2, QPRT, QRFPR, QSER1, R3HDM1, RAB11FIP2, RAB13, RAB15, RAB22A, RAB34, RAB36, RAB6B, RAB7A, RAB8A, RAB8B, RABAC1, RABGGTA, RABIF, RAD21, RAD54L2, RAET1L, RAMAC, RANBP9, RANGRF, RAP2A, RASA4, RASA4B, RASAL2, RASGEF1A, RBM22, RBM38, RBM48, RBMS2, RBPJ, RC3H2, RCE1, RCOR1, RECK, RECQL, RELL1, REPS1, RESF1, RFX3, RFXAP, RGS17, RGS9, RHOJ, RHOT1, RILPL2, RIN2, RIOK1, RIOX1, RIPK2, RLF, RMI1, RMND5A, RNF145, RNF185, RNF19B, RNF2, RNF38, RNF6, RNFT1, RNPC3, ROCK1, ROPN1L, RPAP1, RPAP2, RPL37, RPL38, RPP25L, RPRD1A, RPS15A, RPS27L, RPS6KA3, RPTOR, RRAGD, RRN3, RRS1, RSL24D1, RSRP1, RTCA, RTCB, RTL8A, RTN4R, RUNX2, RUSC1, RUVBL2, RWDD2B, SAC3D1, SACK1D, SACK1H, SALL4, SAMD12, SAP30L, SASH1, SATB1, SAXO4, SAYSD1, SBK1, SBNO1, SBSN, SCARF2, SCEL, SCMH1, SCRN1, SCRN3, SDF2L1, SDK1, SEC24A, SECISBP2, SEL1L3, SENP2, SEPTIN10, SERINC3, SERPINB5, SERPINF1, SERPING1, SERPINH1, SESN1, SESN3, SESTD1, SETD7, SEZ6L2, SF3A1, SF3B4, SFN, SFR1, SFT2D2, SFXN2, SFXN4, SGF29, SGO2, SGSH, SGSM2, SH3D19, SH3GL2, SH3PXD2B, SH3TC2, SHISAL2B, SIAE, SIK2, SIL1, SIRT7, SIX4, SKA2, SLBP, SLC12A2, SLC16A14, SLC16A2, SLC16A3, SLC17A5, SLC1A3, SLC20A1, SLC22A15, SLC22A4, SLC22A5, SLC25A10, SLC25A11, SLC25A12, SLC25A15, SLC25A16, SLC25A27, SLC25A43, SLC26A11, SLC26A2, SLC29A2, SLC2A1, SLC2A12, SLC2A3, SLC35C1, SLC35D1, SLC36A1, SLC36A4, SLC37A1, SLC38A6, SLC39A6, SLC39A9, SLC41A1, SLC41A3, SLC43A2, SLC45A4, SLC49A4, SLC4A11, SLC67A1, SLC67A2, SLC7A6OS, SLCO5A1, SLFN5, SLN, SLX4, SMAD6, SMAP1, SMAP2, SMARCA1, SMARCA5, SMC3, SMCHD1, SMDT1, SMG5, SMIM10, SMIM13, SMIM20, SMPD1, SMPD2, SMYD2, SNAI2, SNAP25, SNIP1, SNRPN, SNTA1, SNX5, SNX6, SNX9, SOBP, SOCS4, SOCS6, SOCS7, SOD2, SORD, SP110, SPA17, SPAG1, SPAG5, SPATA33, SPC24, SPDL1, SPEM2, SPEN, SPG21, SPIN2B, SPMIP4, SPPL2A, SPRING1, SPTLC2, SPTSSA, SRBD1, SRGAP1, SRP9, SRPX2, SRR, SS18, SSBP2, SSH1, SSTR2, SSX2IP, ST6GALNAC4, STAMBPL1, STC1, STEAP1, STIL, STK26, STK33, STK38, STOX2, STRN, STT3B, STX12, STX8, STXBP6, SUCLA2, SUMF2, SUPT20H, SUPT7L, SUSD1, SUSD4, SVBP, SWAP70, SYF2, SYNGAP1, SYNGR3, SYT11, SYT9, SYTL2, TAF13, TAF5, TAF9B, TAFA4, TAPT1, TBC1D19, TBC1D2, TBC1D22B, TBC1D24, TBL2, TCEAL8, TCP11L1, TCTN2, TDRD5, TDRKH, TEAD1, TEAD2, TENT4B, TENT5D, TET1, TEX2, TFAP4, TFB2M, TFPT, TGFB1, TGFB2, TGFBR1, TGM4, THOC5, THOC6, THTPA, TIGD6, TIMELESS, TJP2, TK2, TLCD1, TLCD3A, TLE5, TM2D1, TM7SF3, TM9SF4, TMC7, TMEFF1, TMEM158, TMEM164, TMEM168, TMEM17, TMEM176B, TMEM179B, TMEM185B, TMEM208, TMEM209, TMEM231, TMEM65, TMEM74B, TMEM98, TMTC2, TMTC3, TMX4, TNC, TNFAIP1, TNFRSF9, TNRC6B, TNS2, TNS3, TOB1, TOMM20, TOMM34, TOP2A, TOP3A, TP53INP2, TP73, TRADD, TRAPPC2L, TRERF1, TRHDE, TRIAP1, TRIM2, TRIM21, TRIM5, TRIM6-TRIM34, TRIM69, TRMT112, TRMT13, TRNP1, TRPC1, TRPT1, TRUB2, TSLIG2, TSPAN12, TSPAN2, TSPYL4, TSSK3, TSTD1, TTBK2, TTC23L, TTC33, TTC9, TTK, TTL, TTLL4, TULP3, TWF1, TWF2, TXNDC12, UBAP2L, UBASH3B, UBE2Q2, UBE3D, UEVLD, UFSP2, UGCG, UGDH, UHMK1, ULK2, UNC50, UNC5D, UPK3BL1, UPP1, UQCC2, UROD, UROS, USO1, USP13, USP22, USP49, VAMP1, VAMP3, VAMP7, VAMP8, VAT1, VEGFC, VGF, VLDLR, VMA22, VMP1, VPS11, VPS18, VPS29, VPS33A, VPS35L, VWA8, VWDE, WASF3, WASHC2A, WASHC2C, WDR1, WDR19, WDR70, WFDC10B, WIPF1, WIPF2, WNK4, WNT2B, WSB1, WSB2, WTIP, WWC1, WWP2, XRCC4, XTBD1, YAE1, YBEY, YEATS4, YIPF1, YTHDF2, YY1, ZBED11, ZBED2, ZBED4, ZBTB10, ZBTB2, ZBTB37, ZC3H10, ZC3H18, ZCCHC14, ZCCHC24, ZCCHC7, ZDHHC21, ZDHHC23, ZDHHC24, ZDHHC9, ZEB1, ZFAND3, ZFP36L2, ZFP69, ZFYVE26, ZFYVE9, ZKSCAN3, ZMAT3, ZMIZ1, ZMYM3, ZMYM4, ZNF135, ZNF138, ZNF165, ZNF180, ZNF184, ZNF227, ZNF23, ZNF25, ZNF267, ZNF268, ZNF274, ZNF275, ZNF280B, ZNF280C, ZNF281, ZNF30, ZNF322, ZNF326, ZNF346, ZNF41, ZNF428, ZNF429, ZNF451, ZNF470, ZNF471, ZNF480, ZNF518B, ZNF558, ZNF587, ZNF600, ZNF630, ZNF652, ZNF688, ZNF691, ZNF697, ZNF70, ZNF711, ZNF76, ZNF765, ZNF770, ZNF786, ZNF789, ZNF816-ZNF321P, ZNF875, ZNF878, ZNHIT6, ZRANB3, ZSCAN9, ZSWIM6, ZSWIM7, ZSWIM8, ZWILCH, ZYG11B, ZZEF1
Column: 13059_2022_2800_MOESM2_ESM.xlsx-siJUNB-792_vs_siCt-Table_S1_siJUNB_vs_siCt_regulated_genes
Caption: Next, to gain insights into the transcriptional network regulated by JUNB, U**2**  Additional file 2: Table S1. Regulated genes in siJUNB-transfected cells compared to siControl-transfected cells

Paper: PMC9733061 (part 1 of 2)
